Paper: PMC9460644
Gene lists read by software from the paper's tables and supplementary files (Rummagene). Names were converted to human gene symbols, whatever the organism studied; row order is not kept.

Column: polymers-14-03697.nxml--Formula; polymers-14-03697.nxml--Formulation
Caption: Young’s modulus, and tensile elongation at break of the produced formulations are summarized in **Table 4**  The mechanical properties of the produced polymeric filmsD1D2D3D4D5D6D7D8D9F1F2F3F4F5F6F7F8F9
Genes (13): ACKR2 ATP5PF CENPX DIO2 DIO3 F2 F3 F5 F7 F8 F9 MAB21L3 UBA7
